Paper: PMC3655845
Source: Rummagene, which extracts columns of genes from supplementary tables. Genes are given as human symbols even where the study used another organism, and not in the table's order.

Column: 2045-824X-5-6.pdf-1-Gene_symbol
Genes (39): PMEPA1, DPYSL3, SPOCK1, MPZL2, NSG1, IFI27, GABBR2, RAB34, RNASE1, PFN2, QPCT, CXCR4, TPM2, BST2, LRRC17, FBN2, MEIS2, HEY2, PNMA2, SLITRK4, DDIT4, IL13RA2, SHISA2, CTAG2, ANTXR1, RPL14, SERPINE2, CHST1, LPXN, NUDT11, NLGN1, LIPG, TMEM200A, FBXL13, RGS5, TNFSF4, CCNA1, PLEK2, PCSK5

Column: 2045-824X-5-6.pdf-2-CARD11
Genes (34): HDDC2, NOX4, FAP, DSE, LTBP2, GPR37, LDOC1, F2RL1, COL5A2, PIR, CTAG1A, PLPP4, KIT, OCIAD2, COL8A1, TSHZ3, GFPT2, NT5DC2, CYB5A, SOX4, MEX3B, NPFFR2, GASK1B, C1orf54, IFI27L2, FNDC3B, CBS, RNASE1, LRRC17, TGFBI, DSTYK, CD44, LXN, NYNRIN

Column: 2045-824X-5-6.pdf-3-ADAM19
Genes (40): ITGA10, MAOA, GAS6, S100A13, MTMR11, BMX, COL5A1, JAM3, LFNG, DUSP23, SPECC1, COL1A2, SMARCE1, PTGFRN, ZDHHC14, HOXB2, NOSIP, MYOF, SLC25A22, NETO2, CYBRD1, COL4A6, NCAPD2, HPCAL1, ADA, CGNL1, EGFLAM, FAM89A, OCIAD2, KISS1, PRKAR1A, THOC3, LRIG1, TIMP1, CPS1, LANCL1, STC2, FNDC3B, MMP2, NAAA

Column: 2045-824X-5-6.pdf-4-VLDLR
Genes (38): PLIN2, CAV1, CCND2, ERCC2, CEACAM1, CFI, S100A4, SLC30A3, CLEC2B, COL6A1, NOSTRIN, PRKAR1B, TNFRSF14, SLC22A23, IL32, CYYR1, PRR5, CCL2, S100A3, BMP2, LAMC2, TIMM22, PALD1, MBP, RFLNB, SYBU, GALNT18, PIK3C2A, PDE2A, COL1A1, IRF1, ABLIM1, ADRB2, ALDH1A1, HLA-B, SYNM, AKAP12, FST

Column: 2045-824X-5-6.pdf-5-ACSL5
Genes (42): P3H2, GIMAP5, LYVE1, AADAC, PALM, NXN, TACSTD2, MARCHF2, ELAPOR2, CDH11, COLEC12, ANGPT2, NR5A2, PROX1, CETP, CITED2, CTSH, ABCA3, HOXB7, TNFRSF6B, KRT19, NDN, ADGRF5, ADIRF, CDKN2A, KHDRBS3, MGP, ALDH1A2, PIEZO2, EMCN, DDIT4L, ADA2, UCHL1, FAM174B, HSD17B2, PLAAT3, SERPINB2, PLA2G4C, TNFSF18, ZSCAN18, KBTBD11, RNASET2

Column: 2045-824X-5-6.nxml--Gene_symbol
Caption: qPCR, revealing equivocal trends in gene expression between the microarray and qPCR data for ANGPT**2**  qPCR confirmation of a subset of gene expression changes in HEMECs compared to HDMVECsRGS5CTAG2SMARCE1LTBP2ANGPT2KISS1ANTXR1CLDN11
Genes (198): MBP, CDKN2A, LRIG1, NETO2, CDH11, COL1A1, NOSIP, PLIN2, ABLIM1, LYVE1, FBN2, MEX3B, SLC25A22, KBTBD11, GASK1B, TIMP1, ALDH1A1, ABCA3, F2RL1, AADAC, ALDH1A2, EMCN, PLAAT3, CGNL1, DSE, OCIAD2, DUSP23, EGFLAM, PTGFRN, NCAPD2, CETP, TSHZ3, LPXN, ERCC2, FAP, LIPG, SOX4, MMP1, HOXB2, IL13RA2, AKAP12, TNFSF4, IFI27, DSTYK, PRKAR1B, COLEC12, GFPT2, MGP, RPL14, CCND2, COL5A1, ACSL5, SMARCE1, NSG1, STC2, DDIT4, CCNA1, LAMC2, BMX, COL4A6, CITED2, MARCHF2, CTSH, NDN, HSD17B2, PIR, BST2, PALD1, TGFBI, MAOA, CPS1, FAM89A, S100A4, MYOF, CCL2, RAB34, SLC30A3, NAAA, ZSCAN18, PLEK2, PMEPA1, HEY2, ADA, SPECC1, GPR37, TACSTD2, QPCT, IL32, ADRB2, PROX1, HDDC2, P3H2, ADIRF, NOX4, KISS1, ZDHHC14, CYBRD1, FNDC3B, SYNM, FST, PRR5, LDOC1, CD44, GYPC, SPOCK1, DDIT4L, DPYSL3, S100A3, SERPINB2, CLEC2B, VLDLR, CYB5A, CYYR1, RGS5, SLC22A23, ANGPT2, SERPINE2, FBXL13, ITGA10, CXCR4, LFNG, LXN, MTMR11, COL6A1, NR5A2, CTAG2, S100A13, PFN2, PLPP4, BMP2, HLA-B, ADGRF5, SYBU, FAM174B, CBS, ADA2, PDE2A, ELAPOR2, NOSTRIN, CEACAM1, THOC3, CLDN11, HPCAL1, TNFRSF6B, SLITRK4, HOXB7, UCHL1, ANTXR1, IFI27L2, GAS6, LTBP2, TNFRSF14, CHST1, RFLNB, PIK3C2A, PCSK5, NUDT11, COL5A2, CAV1, TMEM200A, MPZL2, PIEZO2, GALNT18, COL1A2, PDPN, NYNRIN, CFI, NXN, TPM2, CARD11, KIT, KRT19, TIMM22, KHDRBS3, NT5DC2, ADAM19, COL8A1, IRF1, LRRC17, PLA2G4C, RNASET2, JAM3, SHISA2, PRKAR1A, FABP4, MMP2, PALM, NLGN1, C1orf54, CTAG1A, GIMAP5, TNFSF18, GABBR2, PNMA2, RNASE1, LANCL1, NPFFR2, MEIS2

Column: 2045-824X-5-6.nxml--Gene
Genes (8): ANGPT2, RGS5, SMARCE1, ANTXR1, CTAG2, LTBP2, CLDN11, KISS1
